Source: Rummagene, which extracts columns of genes from supplementary tables. Genes are given as human symbols even where the study used another organism, and not in the table's order.

Genes (26): ADCY6, ADNP2, AIP, ARHGEF3, ATF4, CCNA2, CUTA, GNL3, GPX3, IFI6, KITLG, MYL9, PRMT1, PSAP, PUS1, RBFA, RPL34, RPL6, TCEAL4, TOP2A, TSPAN9, TUBA1B, UHMK1, VEZF1, WDR82, ZMIZ2
Column: 10689_2014_9728_MOESM5_ESM.docx-0-Online_Resource_4
Caption: Supplementary material 5 (DOCX 25 kb)

Genes (24): ADCY3, ADSS1, BTBD6, C1S, CLN5, EFTUD2, FAM110A, FBXO9, ITGB5, LRRC32, LSM11, MTHFD1, NOC2L, PDGFRL, PHF5A, PRDX6, RGL1, SMARCD3, TCEA1, TMEM59, TRIM3, TRIM8, UBE2E2, UHRF1
Column: 10689_2014_9728_MOESM5_ESM.docx-0-Unnamed_3
Caption: Supplementary material 5 (DOCX 25 kb)

Genes (141): ABCC1, ACOT7, ACOX1, ADAM9, ADAT1, ADNP2, ARL4A, ATP5MC1, BACH1, BBC3, BCR, BIRC3, BTBD3, BTBD7, CAMSAP3, CBX8, CCDC150, CCNA2, CD44, CDC42, CDCA2, CDCA3, CDCA7, CENPT, CGNL1, CHDH, CISD2, CLK3, CLN6, COQ9, DEF8, DHRSX, DIP2A, DLX5, DNAJB2, DNASE1L1, DSG2, DSN1, E2F8, EIF4EBP1, ENTR1, EPHB6, F3, FAM111B, FANCA, FBXW7, G0S2, GALE, GINS3, GLYCTK, GMEB1, GPR35, GRPEL1, H2AC13, H2AC15, HIP1R, HPS1, HSF4, ITGA2, KCNN3, KIF13B, KITLG, LAD1, LGALS7, LIN7B, LLGL2, LMNTD2, LSM7, MAGI3, MAMDC4, METAP1, MLX, MOGAT1, MRPL27, MST1R, NELFB, NEMP1, NME1, NR6A1, NSF, NUP58, PDZD8, PFKFB4, PFKM, PHKG2, PIF1, POFUT3, POMT1, POU5F1, PPP1R12C, PPP1R13L, PRELID2, PRR15L, PSMC3IP, PTPRH, RBFA, RECK, REPIN1, RERE, RGPD6, ROBO3, RPL17, RPL34, RPL6, RREB1, RTN3, SARM1, SEC31B, SGTA, SHH, SLC19A1, SLC9A2, SMARCD3, SNRNP70, SREBF1, STBD1, STUM, TBCE, TCEAL2, TCF19, TGIF1, TGM3, THAP6, TIAM1, TIMMDC1, TM4SF4, TMEM37, TNFRSF10B, TNFRSF6B, TNIP2, TRAPPC10, TRIM13, TRIM16, TRPM4, TSPAN13, TSPO, TXNDC16, UHRF1, VEGFA, VPS13A, VPS25
Column: 10689_2014_9728_MOESM4_ESM.docx-0-Online_Resource_3
Caption: Supplementary material 4 (DOCX 42 kb)

Genes (141): ABCC1, ACOT7, ACOX1, ADAM9, ADAT1, ADNP2, ARL4A, ATP5MC1, BACH1, BBC3, BCR, BIRC3, BST2, BTBD3, BTBD7, CAMSAP3, CBX8, CCDC150, CCNA2, CD44, CDC42, CDCA2, CDCA3, CDCA7, CENPT, CHDH, CISD2, CLK3, CLN6, COL13A1, COQ9, DEF8, DHRSX, DIP2A, DLX5, DNAJB2, DNASE1L1, DSG2, DSN1, DZIP1, E2F8, EIF4EBP1, ENTR1, F3, FAM111B, FANCA, FBXW7, G0S2, GALE, GFOD1, GINS3, GLYCTK, GMEB1, GPR35, GRPEL1, H2AC13, H2AC15, HIP1R, HPS1, HSF4, ITGA2, KCNN3, KIF13B, KITLG, LAD1, LGALS7, LIN7B, LLGL2, LMNTD2, LSM7, MAGI3, MAMDC4, METAP1, MLX, MOGAT1, MRPL27, MST1R, NELFB, NEMP1, NME1, NR6A1, NSF, NUP58, PDZD8, PFKFB4, PHKG2, PIF1, POFUT3, POMT1, POU5F1, PPP1R12C, PPP1R13L, PRELID2, PRR15L, PSMC3IP, PTPRH, RBFA, RECK, REPIN1, RERE, RGPD6, RPL17, RPL34, RPL6, RREB1, RTN3, S100A13, SEC31B, SGTA, SHH, SLC19A1, SLC41A3, SLC9A2, SNRNP70, SREBF1, STBD1, STUM, SYN1, TBCE, TCEAL2, TCF19, TGIF1, TGM3, THAP6, TIAM1, TM4SF4, TMEM37, TNFRSF10B, TNFRSF6B, TNIP2, TRAPPC10, TRIM13, TRIM16, TRPM4, TSPAN13, TSPO, TXNDC16, UHRF1, VEGFA, VPS13A, VPS25
Column: 10689_2014_9728_MOESM4_ESM.docx-0-Online_Resource_3_1
Caption: Supplementary material 4 (DOCX 42 kb)

Genes (130): ADAT2, ADCY6, ADK, AGPAT2, AKR1A1, ANAPC2, AP1B1, ARFIP1, ARMC7, ARMC8, ASS1, ATF4, B4GALT7, BAIAP2L2, CALML4, CCDC125, CCDC134, CCDC97, CDC123, CENPK, CHMP7, CHRNA10, CNPPD1, CRK, CS, CSF2RB, CTDP1, CXCL2, CYB5R4, DOT1L, EFTUD2, EIF4E2, EPHA2, EXOC6, FAM174C, FLCN, FMO4, FTL, GALK2, GGA1, GJB3, GON7, GPHN, H3C10, H3C14, H4C1, HIF1A, HMBS, IER3, IFIT1, IKZF3, IL13RA1, KIAA0586, KIF23, KRT19, LAMB3, LARP1B, LIG1, LIPA, LONP1, MCM9, METTL2A, MIMS1, MKNK2, MPST, MRPL58, MTFP1, MTHFD1, MXRA5, NCAPH2, NEMF, NIN, NLE1, NR1H2, NRF1, NT5DC3, NUTF2, PDE1A, PHKB, PIH1D1, PIK3R1, PKNOX2, PLAUR, PPAT, PRMT1, PTK6, PUS1, QPCTL, RAB15, RAB24, RAC1, RBM23, RNFT1, RRP7A, SAPCD1, SBNO1, SCARA3, SEC24B, SELENOI, SIGIRR, SKA3, SLC37A3, SLC60A2, SMARCAD1, SRCAP, SRP68, SSPN, ST14, TADA2A, TATDN2, TBL3, TCOF1, TKT, TMEM145, TOP2A, TRAF4, TXNDC5, U2AF2, UFD1, VARS1, VMA12, WDHD1, WDR82, XPO5, ZBED4, ZCCHC17, ZDHHC3, ZMIZ2, ZNF410, ZNF417
Column: 10689_2014_9728_MOESM4_ESM.docx-0-Unnamed_6
Caption: Supplementary material 4 (DOCX 42 kb)

Genes (130): ADAT2, ADCY6, ADK, AGPAT2, AKR1A1, ANAPC2, AP1B1, ARFIP1, ARMC7, ARMC8, ATF4, B4GALT7, BAIAP2L2, BCAM, BEX4, CALML4, CCDC125, CCDC134, CCDC97, CDC123, CENPK, CHMP7, CHRNA10, CNPPD1, CRK, CS, CSF2RB, CTDP1, CXCL2, CYB5R4, DHRS3, DOT1L, EFTUD2, EIF4E2, EPHA2, EXOC6, FAM174C, FLCN, FTL, GALK2, GGA1, GJB3, GON7, GPHN, H3C10, H3C14, H4C1, HIF1A, HMBS, IER3, IFIT1, IKZF3, KIAA0586, KIF23, KRT19, LAMB3, LARP1B, LARP6, LBH, LIG1, LIPA, LONP1, MCM9, METTL2A, MIMS1, MKNK2, MPST, MRPL58, MTFP1, MTHFD1, MXRA5, MYL9, NCAPH2, NEMF, NIN, NLE1, NR1H2, NRF1, NT5DC3, NUTF2, OLFML1, PHKB, PIH1D1, PIK3R1, PLAUR, PPAT, PRMT1, PTK6, PUS1, QPCTL, RAB15, RAB24, RAC1, RBM23, RNFT1, RRP7A, SAPCD1, SBNO1, SEC24B, SELENOI, SIGIRR, SKA3, SLC37A3, SLC60A2, SMARCAD1, SRCAP, SRP68, ST14, TADA2A, TATDN2, TBL3, TCOF1, TKT, TMEM145, TOP2A, TRAF4, TXNDC5, U2AF2, UFD1, VARS1, VMA12, WDHD1, WDR82, XPO5, ZBED4, ZCCHC17, ZDHHC3, ZMIZ2, ZNF410, ZNF417
Column: 10689_2014_9728_MOESM4_ESM.docx-0-Unnamed_7
Caption: Supplementary material 4 (DOCX 42 kb)

Paper: PMC4231285
